Paper: PMC6367368
Gene lists read by software from the paper's tables and supplementary files (Rummagene). Names were converted to human gene symbols, whatever the organism studied; row order is not kept.

Column: 41598_2018_38141_MOESM6_ESM.xlsx-Sheet1-Differentially_expressed_neighbour
Caption: 820 protein-coding genes (Fig. 3a, Table 1, Supplementary Data 3, Supplementary Figs S3 and S**4**)  Supplementary Dataset 4
Genes (17): CSF2RA DCSTAMP IFI44L IL17REL MAF MX2 NFKB2 PIM1 PIM3 RASSF3 RELL1 RHBDF2 RNF213 TNFAIP3 TNIP3 TNRC6B ZMIZ2

Column: 41598_2018_38141_MOESM5_ESM.xlsx-Sheet1-Gene_name
Caption: In total, 820 protein-coding genes (Fig. **3**)  Supplementary Dataset 3
Genes (762): ABCC5 ABHD13 ABHD8 ABI3 ABTB2 ACOD1 ACP3 ACSL1 ACVR2B ADAMTS5 ADAR AFF1 AFF4 AGBL3 AGFG2 AGO4 AKAP7 AMPD3 ANKRD10 ANKRD13D ANKRD16 ANKRD63 ANP32A APOBEC3A ARAP2 ARB2A AREG ARF4 ARG2 ARHGAP9 ARHGEF2 ARID1A ARID5A ARL2BP ARL5B ARRB2 ARRDC3 ARRDC5 ARVCF ATAD1 ATF3 ATP6V0B ATP6V1E1 ATP8B1 AVIL B3GALT2 B3GNT2 B4GALT5 BATF2 BAZ1A BCL2A1 BCL2L12 BHLHE41 BIRC3 BLZF1 BTG2 BTG3 C19orf38 C3orf38 CAMK1G CAMK2G CAPN10 CAPS CARS1 CASP6 CASP7 CBFA2T3 CBL CBLN3 CBX2 CBX4 CBX6 CBX8 CCDC191 CCDC57 CCDC77 CCDC78 CCDC9B CCL2 CCL20 CCL4 CCL5 CCL8 CCNYL1 CCR5 CD274 CD80 CD83 CD9 CDC37L1 CDC42EP2 CDC42EP4 CDC5L CDCA4 CDCP1 CDHR5 CDK17 CDKN2AIP CDR2L CEMIP2 CEP131 CEP250 CGAS CHCHD7 CISH CLASRP CLDND1 CMAS CMPK2 CMTR2 CNNM3 CNOT9 CNP COQ10B COQ8A CRACR2B CREB1 CRELD2 CREM CRLF2 CSF2 CSF2RA CSF3 CSRNP1 CSRNP2 CSTF2 CSTF3 CTLA4 CXCL6 CYP2U1 CYTH1 CYTH2 DAXX DBP DCBLD1 DCBLD2 DCSTAMP DCUN1D3 DDX11 DDX19A DDX21 DEF6 DENND5A DEPDC7 DESI1 DGKA DGKH DGKZ DHRS9 DHX58 DIP2A DNAJA1 DNAJB9 DNLZ DOCK5 DOT1L DPH3 DTX3L DUSP1 DUSP11 DUSP5 DUSP7 DYRK2 EAF1 EBI3 ECE1 EEIG2 EGR1 EHHADH EIF1 EIF2AK2 EIF6 ELF4 EMP1 ENTPD7 EPM2AIP1 EPSTI1 ERF ERO1B ESCO1 ETF1 ETFBKMT ETS2 ETV3 FADS3 FAM111B FAM168A FAM177A1 FAM185A FAM8A1 FANCA FBXL3 FBXO33 FCGBP FERMT2 FGD4 FGFR1OP2 FICD FLI1 FLOT1 FLVCR1 FLYWCH1 FMNL3 FN1 FOSL1 FRAT1 FRMD4A FUNDC1 FUT4 FYRD1 G0S2 GADD45A GAN GARIN4 GARRE1 GAS1 GBP4 GBP5 GCC1 GEM GFPT2 GOLGA7 GOSR2 GPAT4 GPD2 GPR34 GPR84 GPT2 GRK2 GRPEL1 GRWD1 GSDME GTF2B GTF2H1 GTF2I GTPBP1 H1-3 H3-3A HACE1 HBEGF HELLS HERC5 HERC6 HES2 HES4 HHEX HMGCR HMOX2 HNMT HOMEZ HSD3B7 HSH2D HSPA13 HSPA5 HYOU1 ICAM1 ID1 IFI44 IFI44L IFIH1 IFIT1 IFIT2 IFIT5 IFT57 IL10 IL10RB IL17REL IL1B IL27 IL36A IL36G IL4R IL6 IL7R IL9 INHBA INSIG1 IP6K1 IPCEF1 IPPK IRAK2 IRF1 IRF2BP2 IRF5 IRF8 IRF9 ISG20 ITGB8 ITPRID2 ITPRIPL2 JADE1 JAG1 JAKMIP3 JCHAIN JUNB KBTBD2 KBTBD6 KCNE3 KCNIP2 KCNJ15 KCNT1 KIAA0513 KIAA1614 KIF14 KIF3C KLF3 KLHL21 KLHL22 KLHL24 KMT5C LAMA5 LAMB3 LAT LDB1 LDLR LIF LIG1 LIG4 LIMD1 LIMK2 LMTK2 LNPK LPAR3 LPAR5 LPAR6 LPCAT4 LPXN LRCH1 LRFN4 LRRC20 LRRC45 LRRFIP2 LSMEM1 LYAR LYN LYSMD1 MAD2L2 MAF MAFF MAFK MANF MAP2K3 MAP2K4 MAP3K14 MAP3K8 MAPK6 MARCHF3 MARCKSL1 MBLAC2 MCEMP1 MCL1 MEF2C MEFV MEPCE METTL1 METTL13 MFAP1 MIDEAS MIER1 MINDY3 MINK1 MKNK2 MLKL MMP1 MOB3C MON1B MORC3 MORF4L2 MOV10 MRPL32 MSH2 MSH6 MST1R MTFR1 MX2 MXD4 NAB1 NAMPT NAPA NAV1 NCDN NCKAP5L NDEL1 NECAB3 NECAP1 NECTIN3 NEDD4L NEIL1 NEURL2 NFKB1 NFKB2 NFKBIB NFKBIZ NKAIN1 NLRP1 NLRP3 NMI NOCT NOL4L NPHP4 NR1D1 NR2C2AP NR2F6 NR4A3 NRROS NSUN6 NT5C3A NTHL1 NUB1 NUDT9 NUP107 NUP98 NUPR1 NYNRIN OBSL1 OGFR OPTN ORAI2 OSER1 OSM OTUD4 P2RY13 P2RY6 PALM2AKAP2 PANX1 PARP10 PARP12 PARP14 PARP9 PDCD4 PDE12 PDE4A PDE4B PDK2 PDLIM2 PDP2 PDXP PEAK3 PER1 PGM2L1 PHF7 PHLDB3 PHYKPL PIK3C2B PIK3CD PIK3IP1 PIK3R5 PIM1 PIM3 PKP2 PLA2G4B PLAUR PLEK PLEKHA3 PLEKHH3 PLEKHM2 PLK2 PLK3 PLSCR2 PLSCR4 PML PMS2 PNPT1 POLB POLG2 POLN POLR1F PPP1R12B PPP1R15A PPP2R3C PRDM1 PRELID3A PRICKLE3 PRKAB1 PRKAR1A PRPSAP2 PRR12 PSME3IP1 PSTPIP2 PTPN1 PTX3 QTRT2 RAB11FIP5 RAB20 RAB25 RAB30 RAB3A RAB42 RAB9A RAI14 RALGPS2 RAPGEF3 RARG RASGEF1B RASSF3 RBBP6 RBM18 RBM43 RBM7 RBMS1 RCAN1 RCOR3 RCSD1 REC8 RELL1 RERE RETN RFK RFX5 RGS14 RGS16 RGS20 RHBDF2 RHOH RICTOR RIGI RILPL2 RIN1 RIPK2 RIPK3 RIPOR1 RIPOR3 RMC1 RMDN3 RNASEL RND1 RNF113A RNF114 RNF121 RNF138 RNF19A RNF19B RNF213 RNF41 RNF44 RNF8 RPGRIP1L RPP25 RSAD2 RSBN1 RTP4 RUSC2 RYBP S1PR3 SACK1G SAP30 SASS6 SBNO2 SCRN2 SDC4 SELENOK SEMA6A SERPINB2 SERPINE1 SERTAD1 SESN2 SFTPC SFXN2 SGMS2 SGSM1 SHC1 SHOC2 SIPA1L3 SKP2 SLA SLAIN1 SLC11A2 SLC15A4 SLC16A5 SLC20A1 SLC25A28 SLC25A34 SLC2A3 SLC2A6 SLC35B2 SLC39A14 SLC39A2 SLC46A1 SLC7A11 SLCO4A1 SMAD6 SMAD7 SMNDC1 SMTNL2 SMURF1 SNAI1 SNAP25 SNAPC1 SNRNP27 SOCS1 SOCS3 SOD2 SOWAHD SPATA7 SPICE1 SPIRE2 SPRN SPRY4 SPTAN1 SPTSSA SQSTM1 SRGAP3 SRMS SRSF7 SSH2 ST3GAL1 ST3GAL6 STAM2 STARD8 STAT2 STAT5A STC2 STING1 STK17A STRIP2 STX11 STX4 SUGP2 SUPT4H1 SUSD6 TACC3 TACSTD2 TAF3 TAF4B TAOK3 TARS1 TBC1D22B TBC1D2B TBC1D31 TBC1D9 TBK1 TENT5A TENT5B TERF2IP TES TEX2 TEX30 TFAM TFAP4 TFDP2 TFPI2 TGM2 THAP11 THBD THEMIS2 TIAM1 TICAM1 TICAM2 TIFA TJP3 TLE3 TLK2 TLNRD1 TLR2 TLR4 TM4SF1 TMBIM1 TMEM115 TMEM158 TMEM184C TMEM187 TMEM268 TMEM41B TNF TNFAIP1 TNFAIP3 TNFAIP6 TNFAIP8 TNFRSF12A TNFRSF18 TNFSF13B TNFSF15 TNFSF9 TNIP1 TNIP3 TNRC6B TOB1 TOP1 TOR4A TOX4 TP53RK TPGS1 TRA2B TRAF1 TRAF2 TRAF3IP2 TRANK1 TREM1 TRERF1 TREX1 TRIM21 TRIM25 TRIM38 TRIM56 TRIM8 TRIP10 TRPM6 TSFM TSPAN9 TSSK3 TTC7A TUBB1 TUBGCP5 TXNL4B TXNRD1 TYK2 TYSND1 UAP1 UBA7 UBE2L6 UBE2N UBE2S UGCG UGDH UNC119 UPRT USP18 VCL VCPIP1 VDR VPS37A WDR59 WFS1 WSCD2 WWC2 XAF1 XBP1 XKR8 XRN2 XYLT2 YRDC ZBP1 ZBTB1 ZBTB14 ZBTB17 ZBTB47 ZC3H12A ZC3HAV1 ZFP36L1 ZFP36L2 ZFYVE19 ZFYVE21 ZMIZ2 ZMYM3 ZNF2 ZNF248 ZNF33B ZNF362 ZNF395 ZNF467 ZNF503 ZNF512B ZNF513 ZNF598 ZNF628 ZNF652 ZNF697 ZNF75D ZNFX1 ZSCAN10 ZSWIM4 ZUP1
